Paper: PMC11370117
Source: Rummagene, which extracts columns of genes from supplementary tables. Genes are given as human symbols even where the study used another organism, and not in the table's order.

Column: 12865_2024_600_MOESM2_ESM.xlsx-S3_Results-Unnamed_3
Genes (19): FAU, HTR1E, PSMD1, RPS13, RPS15, RPS16, RPS17, RPS18, RPS19, RPS20, RPS21, RPS23, RPS24, RPS25, RPS26, RPS27, RPS28, RPS29, RPS5
